Source: Rummagene, which extracts columns of genes from supplementary tables. Genes are given as human symbols even where the study used another organism, and not in the table's order.

Genes (1561): ABAT, ABCA6, ABCC3, ABI3BP, ABLIM3, ACAN, ACHE, ACKR1, ACP3, ACP6, ACTB, ACTR1B, ADAM12, ADAM19, ADAM8, ADAMTS1, ADAMTS10, ADAMTS12, ADAMTS14, ADAMTS15, ADAMTS4, ADAMTS5, ADAMTS6, ADAMTS9, ADAMTSL1, ADAMTSL4, ADAP1, ADCY7, ADGRB1, ADGRE1, ADGRL3, ADGRL4, ADORA1, ADRA1B, ADRA1D, ADRA2A, AFAP1, AFAP1L2, AGPAT4, AGR2, AGRN, AHNAK, AHR, AIG1, AIM2, AJAP1, AKIRIN2, AKR1B10, AKR1C1, AKR1C2, AKR1C3, AKR1E2, AKTIP, ALCAM, ALDH3A1, ALDH3A2, ALOX5AP, ALPK2, ALS2CL, AMIGO2, AMOTL1, AMPD3, ANGPT1, ANGPTL4, ANK3, ANKH, ANKRD1, ANKRD29, ANKRD45, ANO1, ANPEP, ANTXR2, ANXA1, AOPEP, AOX1, AP1M2, APBB1IP, APBB2, APCDD1L, APLN, APLP2, APOL3, AQP1, AQP3, AR, ARC, ARHGAP22, ARHGAP23, ARHGDIB, ARHGEF19, ARHGEF6, ARHGEF9, ARID5A, ARL4C, ARL4D, ARL6IP6, ARSJ, ART3, ARTN, ASF1A, ASS1, ASTN1, ATF3, ATG7, ATP2B1, ATP8B1, ATP8B3, ATXN7L3, AXL, AZGP1, B2M, B3GALT2, B3GNT3, B3GNT5, B3GNT7, B3GNT9, B4GALNT1, B4GALNT4, B4GALT1, BACE1, BACH1, BAD, BAG3, BARX1, BASP1, BBS2, BCAM, BCAS4, BCAT1, BCL10, BCL11B, BCL3, BCL6, BCL9L, BDKRB1, BDKRB2, BDNF, BEND6, BEX1, BEX5, BGN, BIN1, BIRC3, BMAL2, BMERB1, BMP1, BMP2, BMP4, BMP6, BMPER, BNC1, BTC, C11orf68, C12orf57, C12orf75, C19orf33, C1QL1, C1QTNF3, C1QTNF6, C1R, C1RL, C1S, C2orf68, C3, C5, C5orf15, C6orf141, C6orf58, CA9, CACNA1C, CACNA2D3, CACNA2D4, CACNG7, CADM1, CADM3, CADM4, CALB2, CALCOCO1, CALHM2, CALHM5, CAMK1D, CAMK2G, CAMK2N1, CAMP, CARD10, CARD11, CARD19, CARD6, CARS1, CASK, CASP7, CATSPER1, CAV1, CAVIN1, CAVIN3, CCBE1, CCDC102A, CCDC102B, CCDC28B, CCDC74A, CCDC80, CCDC81, CCDC85B, CCL2, CCL20, CCL26, CCL5, CCM2, CCN1, CCN2, CCN4, CD14, CD151, CD163L1, CD180, CD1D, CD22, CD27, CD274, CD2BP2, CD36, CD53, CD55, CD74, CD96, CDA, CDC37L1, CDC42EP1, CDC42EP2, CDC42EP5, CDCP1, CDH11, CDH13, CDH18, CDH2, CDH6, CDIPT, CDK14, CDK2AP2, CDK5R2, CDK6, CDKN2B, CDKN2C, CDR2L, CDRT4, CDYL2, CEACAM19, CEBPD, CEMIP, CEP126, CERCAM, CERKL, CFAP251, CFB, CFI, CFL1, CHD5, CHI3L2, CHIC2, CHMP1A, CHMP4C, CHN1, CHPF, CHPF2, CHRM3, CHRNB1, CHST1, CHST15, CHST3, CHST7, CIBAR1, CIITA, CIMAP1B, CITED2, CITED4, CKAP4, CLCF1, CLDN4, CLEC2B, CLIC2, CLK4, CLSTN2, CLSTN3, CLU, CMKLR1, CMTM3, CNGA1, CNIH2, CNKSR1, CNN2, CNOT12, CNR1, COL12A1, COL13A1, COL15A1, COL16A1, COL17A1, COL18A1, COL1A1, COL1A2, COL22A1, COL27A1, COL3A1, COL4A1, COL4A2, COL4A3, COL4A4, COL4A5, COL4A6, COL5A1, COL5A2, COL6A1, COL6A2, COL7A1, COL8A1, COLEC10, COLEC12, COPZ2, CORO1A, CORO2A, CORO6, COTL1, COX7A1, COXFA4L3, CPA4, CPNE2, CPXM2, CRABP2, CRAT, CREB3, CREB3L1, CRIM1, CRIP1, CRIP2, CRISPLD2, CSF1, CSF2, CSF3, CSGALNACT1, CSMD2, CSRNP1, CSRP1, CSRP2, CSTA, CSTPP1, CT45A5, CT83, CTDSP1, CTNNBIP1, CTSS, CTTNBP2NL, CTXN1, CXCL12, CXCL14, CXCL2, CXCL3, CXCL8, CYB561, CYLD, CYP1B1, CYP27B1, CYP27C1, CYP2S1, CYP4F11, CYSRT1, CYTH2, DAB1, DAGLB, DAP, DCBLD1, DCTN3, DDAH1, DDO, DDR1, DENND3, DERL3, DGAT2, DGKA, DGKD, DGLUCY, DHRS3, DIO2, DIXDC1, DKK1, DKK3, DLG3, DLG4, DLG5, DLK2, DLL1, DLX1, DLX2, DMD, DMPK, DMWD, DNAH11, DNAJB5, DNALI1, DNM1, DNMBP, DOCK11, DOCK4, DOCK5, DOK1, DPCD, DPF3, DPM2, DPYD, DPYSL3, DRAP1, DRC10, DRP2, DSC2, DSE, DSEL, DSG3, DUSP7, DYNLT1, DYNLT2B, EBF1, EBF4, EBI3, ECE1, ECSCR, EDIL3, EDN1, EFEMP1, EFEMP2, EFNA4, EFNA5, EFNB1, EFNB2, EFS, EGFR, EHBP1L1, EHD1, EHD2, EHD3, EHF, ELAVL2, ELK3, ELL2, ELMO1, ELMOD1, ELOVL4, EMILIN1, EML1, EML6, EMP2, ENG, EPB41L2, EPB41L4B, EPCAM, EPGN, EPHA1, EPHA2, EPHB1, EPHB2, EPHB3, EPN1, EPOP, ERBB2, EREG, ERMAP, ERRFI1, ESM1, ETFB, ETHE1, ETS2, ETV1, EXT1, EXT2, F2RL1, F2RL2, F3, FABP6, FAM110A, FAM131C, FAM133A, FAM167A, FAM171A1, FAM180A, FAM20C, FAM234A, FAM241A, FAM3A, FAM3C, FAM43A, FAM89B, FAP, FAT3, FAT4, FBLIM1, FBLN2, FBLN7, FBN1, FBN2, FBRS, FBXL18, FBXL19, FBXW4, FERMT1, FERMT3, FEZ1, FEZ2, FGF11, FGF2, FGF5, FGFBP1, FGFR1, FGFR2, FGFRL1, FGL2, FHAD1, FHL1, FIBCD1, FJX1, FLI1, FLNB, FLNC, FLRT2, FLRT3, FLT1, FLT3LG, FMNL1, FNDC3B, FNDC4, FOSL1, FOXC1, FOXC2, FOXD1, FOXD2, FOXE1, FOXF1, FOXL1, FOXR2, FREM1, FREM2, FRMD6, FRMPD4, FSCN1, FSD1, FST, FSTL3, FTSJ1, FUT1, FUT8, FZD1, FZD2, FZD4, FZD8, G0S2, G6PD, GABRE, GADD45B, GAL3ST4, GALNT10, GALNT13, GALNT5, GALNT6, GAP43, GAS6, GATA2, GATA3, GATA6, GBP1, GBP2, GBP3, GCNT1, GDNF, GEM, GFPT2, GFRA1, GFRA2, GJA1, GJA5, GLG1, GLI1, GLI2, GLI3, GLIPR1, GLIS2, GLIS3, GLRB, GLYATL2, GNA12, GNAI2, GNG2, GOLM2, GPR137, GPR155, GPR162, GPR173, GPR176, GPR39, GPR68, GPT2, GPX2, GPX3, GRB7, GREM1, GRIN2A, GRK5, GRM8, GSC, GSDMB, H1-10, H2AX, HAND2, HAS3, HBEGF, HCLS1, HDAC7, HDGF, HECW2, HEG1, HEPH, HES7, HHEX, HIC1, HINT2, HIVEP3, HMGA1, HMGB2, HOMER3, HOXA2, HOXA3, HOXA9, HOXB2, HOXB3, HOXB5, HOXB6, HOXB8, HOXB9, HOXC12, HOXC13, HOXD10, HPCAL1, HRCT1, HRH1, HS3ST3A1, HS3ST3B1, HS6ST3, HSPA5, HSPB3, HTR7, HYI, IBSP, ICAM5, ICOSLG, ID1, IER2, IFI44, IFITM1, IFITM2, IFITM3, IFNE, IFT22, IFT57, IGFBP3, IGFBP5, IGFBP6, IL11, IL13RA2, IL15RA, IL18, IL18R1, IL1A, IL1B, IL1R1, IL20RB, IL31RA, IL32, IL33R, IL4I1, IL4R, IL6, IL7, IL7R, INAVA, INHA, INHBA, INHBB, INHBE, INMT, INPP5J, IP6K2, IQSEC2, IRAK1, IRAK2, IRAK3, IRF1, IRF6, IRF7, ISG15, ISY1, ITGA1, ITGA11, ITGA2, ITGA4, ITGA5, ITGA6, ITGB1, ITGB4, ITGB5, ITGBL1, ITM2B, ITPRID2, JAM2, JMJD1C, JUN, JUNB, JUP, KAZALD1, KCNE4, KCNG1, KCNJ15, KCNK1, KCNK5, KCNMA1, KCNMB2, KCNN3, KCNN4, KCNQ3, KCTD11, KDELR2, KHDRBS3, KIAA0040, KIAA1217, KIAA1755, KIF21B, KIFC2, KIRREL3, KLC3, KLF4, KLF5, KLF7, KLHL4, KLK6, KLRC2, KRCC1, KRT14, KRT15, KRT16, KRT17, KRT18, KRT5, KRT6A, KRT7, KRT80, KRT81, KRT86, KRT9, KSR1, LAMA3, LAMA5, LAMB1, LAMB3, LAMC2, LARP6, LASP1, LCAT, LCN2, LCTL, LDB2, LDOC1, LEPR, LGALS1, LGALS9, LGI4, LGR6, LIFR, LIMCH1, LMO4, LMO7, LOXL1, LOXL2, LOXL3, LOXL4, LPAR1, LPL, LRIG1, LRP1, LRP10, LRRC15, LRRC17, LRRC49, LRRC8A, LSM6, LSP1, LTB4R, LTB4R2, LTBP1, LTBP2, LTBP3, LTBP4, LUC7L, LYPD6B, MACF1, MAFK, MAGEA11, MAGEA8, MAL2, MAML2, MAP1B, MAP2, MAP3K14, MAP4K4, MAP7D1, MAP9, MAPK13, MAST4, MATN3, MBD2, MBOAT7, MCL1, MCUB, MDFI, MED10, MED30, MEF2B, MEIS3, METTL27, MEX3D, MGAT3, MGLL, MGP, MICAL2, MICALL2, MINDY4, MLKL, MLLT11, MMP1, MMP10, MMP11, MMP15, MMP16, MMP19, MMP2, MMP9, MN1, MOSMO, MPG, MRC2, MRPL28, MRPS6, MSR1, MT1A, MT1E, MT1X, MT2A, MTMR11, MUC1, MUC15, MUC5B, MVP, MXD1, MXD3, MXRA5, MXRA8, MYADM, MYL6, MYLK, MYOF, MYOZ2, MYPN, MZF1, NAAA, NAGS, NALF1, NAP1L2, NCAM1, NCF2, NDP, NDRG1, NECAP2, NECTIN1, NECTIN2, NECTIN3, NECTIN4, NEGR1, NET1, NETO1, NEUROG2, NEXN, NFASC, NFATC4, NFE2L3, NFIC, NFIX, NFKB2, NFKBIA, NFYB, NGEF, NGF, NGFR, NHERF2, NHS, NIBAN2, NID1, NIPAL1, NKD2, NKX6-1, NLGN2, NLGN4X, NLRC5, NLRP1, NLRP3, NME7, NMI, NNMT, NOG, NOSIP, NOTCH1, NOVA2, NPTX1, NPTX2, NR2F1, NR2F2, NRARP, NRBP1, NRG1, NRGN, NRP1, NRXN3, NT5E, NTF3, NTM, NTN4, NTNG1, NTNG2, NTRK3, NTSR1, NUAK1, NUAK2, NUCB2, NUDT16L1, NXF3, OASL, OCIAD2, ODAD2, OLFML2A, OLFML2B, OLFML3, OPCML, OR2W3, ORAI2, OSBP2, OSBPL3, OSCAR, OSMR, OTUD5, OTULINL, OXTR, P2RY6, P3H1, P3H2, P4HA2, P4HA3, P4HTM, PALM2AKAP2, PALM3, PAM, PAPPA, PAQR6, PARM1, PARP12, PBX3, PCBP3, PCDH1, PCDH10, PCDH11X, PCDH12, PCDH18, PCDHA1, PCDHA6, PCDHA7, PCDHB10, PCDHB11, PCDHB13, PCDHB14, PCDHB15, PCDHB2, PCDHGB1, PCDHGB2, PCDHGC3, PCNX2, PCOLCE, PCSK5, PCSK7, PDCD1LG2, PDE1C, PDE4A, PDGFA, PDGFB, PDGFC, PDGFRA, PDGFRB, PDIA2, PDLIM2, PDLIM7, PDZD2, PEAR1, PELO, PHEX, PHF21A, PHLDB2, PI3, PIAS3, PID1, PIK3CG, PIM1, PIN4, PINK1, PIP5KL1, PIPOX, PITPNM1, PITPNM2, PITPNM3, PITX1, PKDCC, PKIG, PKP2, PKP3, PLA2G7, PLAAT4, PLAGL1, PLAU, PLAUR, PLBD1, PLCB3, PLCD3, PLCE1, PLEC, PLEK2, PLEKHG5, PLEKHH3, PLEKHN1, PLIN3, PLOD2, PLP2, PLPP1, PLXNA3, PMAIP1, PMEPA1, PNPLA2, PODXL, POGLUT2, POGLUT3, POLD4, PORCN, POSTN, POU2F2, PPIC, PPL, PPM1M, PPP1R13L, PPP1R14B, PPP1R16A, PPP2R2B, PPP2R5B, PPP4C, PPP4R4, PRAF2, PRDM1, PRDM8, PRICKLE1, PRIMA1, PRKAB1, PRKCA, PRNP, PROM2, PROX1, PRR14, PRR16, PRR4, PRRT2, PRSS23, PRSS3, PRSS35, PRTFDC1, PSD3, PSD4, PSENEN, PSMB10, PSMB9, PSMD7, PSME1, PSME2, PSORS1C1, PSORS1C2, PTGER4, PTGES, PTGFR, PTGIR, PTGS1, PTGS2, PTHLH, PTMS, PTN, PTPN22, PTPRF, PTPRN, PTX3, PXDN, PXYLP1, QSOX1, QTGAL, R3HCC1, RAB13, RAB27B, RAB31, RAB3B, RAB40C, RAC2, RAET1E, RAET1G, RAP1GAP2, RAP2C, RARG, RASA1, RASSF1, RASSF4, RASSF7, RBMS2, RBP1, RBP5, RBPJ, RCN1, RDH10, REC8, REEP3, REG3G, RELB, REM1, RFFL, RFLNA, RFTN1, RGMB, RGS16, RGS17, RGS2, RGS4, RGS5, RGS7, RHBDF1, RHOC, RHOD, RHOU, RIC8A, RIGI, RIN1, RIN2, RIPOR3, RNASE1, RNASE4, RND3, RNF128, RNF152, RNF181, RNF26, ROBO3, ROBO4, ROGDI, ROM1, RPL13, RRAD, RRAS, RSAD2, RTL5, RTL8B, RTL8C, RTN1, RUNX1, RUNX1T1, RUNX2, RUSC2, S100A10, S100A11, S100A14, S100A16, S100A2, S100A3, S100A4, S100A5, S100A6, S100A8, S100A9, S100P, S1PR1, S1PR2, S1PR3, S1PR5, SAA1, SALL1, SAMD1, SAMD11, SAMD12, SAMD9, SAMD9L, SAMHD1, SAP30, SCARA3, SCG2, SCG5, SCN2A, SCRG1, SCUBE3, SDC2, SDC4, SDR42E1, SEC14L2, SEC24D, SEC61B, SEC61G, SECTM1, SELENOM, SELENOP, SEMA3A, SEMA3D, SEMA4B, SERINC2, SERPINA3, SERPINA5, SERPINB2, SERPINB7, SERPINB8, SERPIND1, SERPINE1, SERPINE2, SERPINH1, SERTAD1, SERTAD3, SERTAD4, SETD7, SEZ6L2, SFN, SGCB, SGF29, SGMS1, SH2D3A, SH3BGRL3, SH3GL1, SH3KBP1, SH3PXD2A, SH3RF2, SH3RF3, SHB, SHC1, SHISA5, SHISA9, SIDT2, SIGLEC15, SIPA1L1, SIPA1L2, SIX4, SIX5, SKIL, SLC10A3, SLC12A4, SLC12A8, SLC14A1, SLC15A3, SLC16A2, SLC16A3, SLC1A1, SLC1A3, SLC20A1, SLC22A17, SLC22A4, SLC24A3, SLC25A37, SLC2A1, SLC35F1, SLC35F3, SLC38A1, SLC44A2, SLC44A5, SLC45A1, SLC6A6, SLC6A9, SLC9A7, SLCO2A1, SLCO2B1, SLFN11, SLIT2, SLITRK6, SLPI, SMAD3, SMAD7, SMAGP, SMOC1, SMOX, SMTN, SMURF2, SNAI1, SNCG, SNED1, SNRPG, SNX15, SOCS1, SOCS5, SORCS2, SOX11, SOX15, SOX7, SP140L, SPAG4, SPANXC, SPARC, SPATS2L, SPEG, SPINT2, SPOCD1, SPOCK1, SPRED3, SPSB3, SPTBN5, SQOR, SRGN, SRPX2, SSBP2, SSC5D, SSR2, ST14, ST6GALNAC5, ST6GALNAC6, ST8SIA4, ST8SIA5, STAC, STARD13, STAT3, STC1, STC2, STING1, STK11, STK17A, STN1, STRA6, STX1A, STX1B, STX4, STX5, SULF1, SULF2, SUN2, SUSD2, SVBP, SVEP1, SYBU, SYNJ2, SYNM, SYNPO, SYNPO2, SYT1, SYT12, SYT6, SYT7, SYTL1, SYTL3, SYTL5, TAC1, TACC2, TACSTD2, TAFA2, TAGLN, TAGLN2, TANK, TAPBP, TAPBPL, TAX1BP3, TBC1D2, TBX3, TBXAS1, TCAF2, TCEA2, TCEAL3, TCF4, TCIM, TCP11L1, TDO2, TENT5B, TENT5C, TESK1, TET3, TF, TFAP2C, TFE3, TFPI, TFR2, TGFA, TGFB1, TGFB1I1, TGFB2, TGFBI, TGM2, THBD, THBS1, THSD4, THY1, THYN1, TIAM1, TICAM2, TIMM17B, TIMP1, TIMP4, TINAGL1, TLE4, TLL1, TLR4, TM4SF1, TMC4, TMC7, TMEM121, TMEM132A, TMEM154, TMEM156, TMEM158, TMEM171, TMEM184A, TMEM200A, TMEM205, TMEM40, TMEM42, TMEM43, TMEM44, TMEM45A, TMEM47, TMEM59L, TMEM63C, TMEM8B, TMPRSS15, TMSB10, TMTC3, TNFAIP2, TNFAIP6, TNFRSF10A, TNFRSF10D, TNFRSF11A, TNFRSF11B, TNFRSF12A, TNFRSF1A, TNFRSF21, TNFRSF25, TNFRSF6B, TNFRSF9, TNFSF10, TNIP1, TNIP3, TNNT1, TNRC18, TOR1A, TOR1B, TOX, TOX2, TOX3, TP63, TPBG, TPM1, TPM2, TPM4, TRAF1, TRAM2, TRERF1, TRHDE, TRIM14, TRIM16, TRIM22, TRIM46, TRIM55, TRIM58, TRIM8, TRIML2, TRMT112, TRPC1, TRPC4, TRPM4, TRPS1, TSLP, TSPAN13, TSPAN18, TSPAN2, TSPAN5, TSPYL2, TSSC4, TTC7A, TUBA1A, TUBA4A, TUBB2B, TUT7, TWIST2, TWSG1, TXK, TXNDC15, TYMP, UAP1, UBASH3B, UBE2E3, UBE2QL1, UBXN1, ULBP1, ULBP2, UNC13A, UNC5B, UNC93B1, UTRN, VAMP1, VASN, VASP, VAT1L, VAV2, VCAM1, VCAN, VCL, VEGFA, VEGFC, VGLL3, VIPR1, VIT, VNN1, VOPP1, VSIR, VSNL1, WBP1, WDFY2, WDR45, WDR54, WFDC2, WFDC3, WNT5A, WNT5B, WNT6, WNT7B, WNT9A, WSCD1, XDH, YIPF2, ZBTB46, ZC3H12A, ZCCHC24, ZEB1, ZFAND2A, ZFP36, ZFP36L1, ZFTA, ZMAT4, ZMIZ2, ZNF117, ZNF185, ZNF202, ZNF300, ZNF358, ZNF385A, ZNF436, ZNF469, ZNF48, ZNF488, ZNF580, ZNF804A, ZSWIM4, ZYX
Column: PCMR-35-517-s007.xlsx-Up_Down_genes-Down_regulated_n_1601
Caption: (e.g., DCT, MLANA, PMEL, TYR, TYRP1, ABCB5) and cell proliferation (e.g., CDK2, PPARGC1A) (Table **S1**)  Table S1  Click here for additional data file

Paper: PMC9545041 (part 3 of 3)
